Paper: PMC8102188
Gene lists read by software from the paper's tables and supplementary files (Rummagene). Names were converted to human gene symbols, whatever the organism studied; row order is not kept.

Column: 41375_2021_1231_MOESM3_ESM.xlsx-Book1-Unnamed_4
Caption: Supplemental table S2
Genes (40): ALK, APC, ARID1A, ASXL1, ATM, BCORL1, CARD11, CDKN2A, CREBBP, CSF3R, CTCF, DNMT3A, FANCD2, FANCG, FBXW7, IDH2, JAK1, JAK2, JAK3, KIT, KRAS, MPL, NCOR1, NOTCH1, NPM1, NRAS, PIK3CA, PIK3R1, PTEN, RB1, RHOA, RUNX1, SETBP1, SMARCA4, SRSF2, STAG2, STAT3, STAT5B, TERT, TP53

Column: 41375_2021_1231_MOESM5_ESM.xlsx-Sheet1-Unnamed_6
Caption: Supplemental table S4
Genes (15): ABL1, BIRC3, CBL, DNMT3A, FANCI, JAGN1, KRAS, NFATC2, NRAS, PIGA, PTPN2, PTPN22, SPRED2, STAT3, TNFAIP3

Column: 41375_2021_1231_MOESM4_ESM.xlsx-t_som_AA_healthy-Unnamed_7
Caption: Supplemental table S3
Genes (523): A2M, A2ML1, AAMP, ABCA13, ABCG4, ABCG5, ABL1, ABTB3, ACVRL1, ADA, ADAM10, ADCY3, ADCY5, ADCY6, ADCY8, ADCY9, ADRB2, AEBP1, AGBL2, AGER, AHI1, AKAP10, AKT2, ANPEP, ANXA6, AOC2, AP3B1, APOA1, ARG1, ARID3A, ARID5B, ARRB1, ARRB2, ASCC3, ATF4, ATG9A, ATM, ATP7B, ATRX, AXL, BCAR1, BCL11B, BCL2L1, BCORL1, BEND5, BID, BIRC3, BRAF, BSG, C1QTNF2, C1S, C4BPA, CAB39, CACNA1A, CACNA1D, CACNA1E, CACNA1H, CACNA2D1, CACNA2D2, CACNB2, CACNG4, CAMK2B, CAMKK2, CARD11, CARD8, CARD9, CASKIN1, CASP3, CAV1, CBL, CBLB, CCNT1, CD2, CD2AP, CD33, CD34, CD36, CD38, CD8B, CD93, CDAN1, CDC25B, CDH23, CEACAM6, CHD2, CHGA, CIITA, CKLF, CLEC16A, CLEC4A, CLIP2, CLPB, CMTM1, CMTM2, CMTM6, CNKSR2, CNTLN, COL6A1, COLEC12, CR2, CREBBP, CSF1R, CSF2, CSF2RB, CSF3R, CSK, CSMD1, CSN2, CTPS1, CTSD, CTSF, CUX1, CX3CL1, CX3CR1, CYBA, CYP24A1, CYSLTR1, DAGLB, DDI1, DDR1, DDX1, DHX36, DICER1, DIDO1, DMBT1, DNMT3A, DOCK4, DOCK8, DOK3, DUSP5, DYNC2I2, E2F1, EBF1, ECSIT, EED, ENC1, ENG, EOMES, EP300, EPS15L1, EPX, ERCC6L2, ETNK1, ETV7, F12, F13B, F2RL3, F7, FADS1, FADS3, FANCC, FANCL, FANCM, FBXW5, FBXW7, FGF11, FGF12, FGF13, FGF18, FGF2, FGFR2, FLI1, FLNA, FLNB, FLT4, FOXN1, FOXO6, FPR3, FREM1, FXR1, GALC, GATA3, GBP2, GBP4, GBP7, GNA12, GNAL, GP5, GPR153, GRHL2, GRK5, GSK3B, H1-3, H1-4, H3C10, HCK, HDAC10, HDAC11, HGSNAT, HIF3A, HJV, HMOX1, HOXA11, HSF1, HSP90B1, HSPB1, HYAL1, ICAM3, ICAM4, IDO1, IFIT3, IFITM3, IFITM5, IFNG, IFNGR1, IFT54, IGF1R, IGF2R, IGLL1, IKBKE, IKZF2, IKZF3, IL11RA, IL12RB2, IL17RA, IL17RC, IL17RD, IL17RE, IL1R2, IL1RAP, IL2, IL3RA, INO80, IQGAP1, IRF2BP1, IRS1, ITCH, ITGA2, ITGA3, ITGA4, ITGA5, ITGAD, ITGAM, ITGAX, ITGB2, ITGB4, JAK1, JAK3, JARID2, JUND, KAT2B, KAZALD1, KDM6A, KEL, KIR2DS2, KMT2D, KRAS, KREMEN2, KRT14, L1CAM, LAMB4, LCK, LCP2, LGR4, LIG1, LILRA1, LILRA2, LILRA4, LILRB1, LILRB3, LPA, LRP1, LRRK2, LYST, MAD1L1, MALT1, MAP3K12, MAP3K4, MAP3K5, MAP4K3, MAP4K4, MAPK1, MAPK7, MAPK8IP2, MAPK8IP3, MAPK9, MAPKAPK2, MASP2, MBTPS2, MCM10, MECOM, MED1, MELTF, MFN2, MMEL1, MMP25, MMP3, MMP9, MPO, MRAS, MRGPRX1, MRGPRX2, MS4A1, MTA1, MTOR, MXRA5, MYH11, MYLK, MYO18A, NBEA, NBEAL2, NCAM1, NCOR2, NDUFS3, NECTIN1, NF1, NFATC2, NFATC3, NFATC4, NFIL3, NFRKB, NKX2-5, NLK, NLRP1, NLRP12, NLRP13, NLRP14, NLRP2, NLRP5, NLRP6, NLRP9, NOL3, NOTCH1, NOX4, NR4A3, NR5A2, NRAS, NRIP1, NTF3, NTF4, NTN1, NTRK1, NUMBL, NUP214, NXN, OR1D4, PARD3, PDE3B, PDGFRA, PDS5B, PELI1, PFKL, PGLYRP2, PHGDH, PIK3R2, PITPNM2, PKLR, PLA2G4A, PLA2G4E, PLA2G4F, PLA2R1, PLCB2, PLCB3, PLCG1, PLCL2, PLEC, PLK3, PLXNA4, PLXNC1, POLR1G, POLR2H, POLR3D, POTEF, POTEJ, POU2F2, PPP3CC, PREX1, PRF1, PRKAA1, PRKACA, PRKCD, PRKDC, PRKN, PRKRA, PROM1, PROS1, PRPF40B, PRRC2A, PSG2, PSG5, PSG9, PSMB6, PSMG1, PTGS2, PTK2, PTPN11, PTPN2, PTPRC, PTPRJ, PTPRR, PTPRU, PXN, RACK1, RAPGEF2, RASA2, RASGRF1, RB1, RBBP7, RBCK1, RBPJ, REL, RELB, RFTN1, RFXAP, RIT1, RMI2, RNF168, ROCK2, ROR1, RPS6KA4, RRAGD, RUBCN, RUNX1, RUNX3, RUSC1, S100A8, S1PR3, SAA2, SARM1, SCARF1, SCN5A, SDK2, SEMA3A, SEMA7A, SERPINB8, SETBP1, SF3B1, SH2B3, SHANK1, SIGLEC1, SIGLEC8, SIRPB1, SIRT1, SLC11A1, SLC19A2, SLX4, SMAD6, SMAD7, SMARCA2, SMC1A, SMPD1, SOCS1, SOS1, SP140, SPINK5, SPN, SPRED2, SPTA1, SREBF1, STAG2, STAT1, STAT2, STAT3, STAT5A, STAT5B, SUZ12, SWAP70, TANK, TAOK2, TBK1, TECPR1, TENM3, TERT, TET2, TFPI, TGFBI, TGFBR2, THBS1, THPO, TIAM1, TICAM1, TIRAP, TLR2, TLR3, TNF, TNFAIP3, TNFRSF11A, TNFRSF17, TNFRSF25, TNFRSF4, TP63, TRADD, TRAF1, TRAF7, TRAFD1, TRIM37, TRIM42, TRIM55, TRIM67, TRIM7, TRIM71, TRIM8, TRIM9, TRPM2, TSC2, TSLP, TXNDC11, TYRO3, U2AF2, UBR5, ULK1, ULK2, UMODL1, USP4, UTY, VAV2, VAV3, VCAM1, VCAN, VDR, VHLL, VSIG1, VWF, WASF3, WNT9B, WT1, XPO1, XRCC5, YJEFN3, YWHAE, YY1, ZBTB24, ZMIZ1
